Paper: PMC12123012
Gene lists read by software from the paper's tables and supplementary files (Rummagene). Names were converted to human gene symbols, whatever the organism studied; row order is not kept.

Column: 12672_2025_2741_MOESM7_ESM.docx-0-gene
Genes (7): NRP1, SERINC2, DSG2, DENND2D, ESD, ITM2A, FDPS

Column: 12672_2025_2741_MOESM7_ESM.docx-2-id
Genes (286): IL36R, CYTIP, CD19, FANCF, HSPB6, LRRC15, HIPK2, CD3D, DENND1B, MYBL2, RTP4, PDE6A, ITGA4, CCN6, PKP1, CCR5, CCN1, TNFRSF17, PCDHGA3, NFE2L3, TOM1L2, PGLYRP1, AKR1B10, MAFK, IGFBP5, TMEM156, GABARAPL1, BCL11B, PRKCB, GINS2, SLC39A8, ENPP1, SEL1L3, FOSL2, ERAP2, FZD2, TIPARP, KCNF1, CRTAM, CD79A, SLAMF8, CD52, MZB1, GRK1, FEZF2, SH2D1A, JCHAIN, CYFIP2, IL13, BIRC3, HLA-DOB, ENO3, AURKB, CXCL11, CDC42EP2, TPD52, JUN, TYMS, MS4A1, ZNRF4, TMEM259, NFIC, CYTH3, PKD2L2, ATP2A3, CD79B, PNMT, DKK2, KRTAP5-8, TOX, CTNNA2, GCH1, TNFRSF4, RAD51, HAS2, MANEA, LAX1, LAMP3, LRRC3, WNT5A, IL15, CXCL10, DAZL, KCNK3, CCNA2, CDKN1A, CTRC, E2F8, HLA-DMB, HAS1, IL23A, IBA57, MSX2, VOPP1, SNX10, SOCS3, BLNK, STEAP4, NCOR2, CXCL13, GZMB, NDRG2, CCDC88C, SNAI1, TRIM46, GNRH2, ITK, RASGRP1, ISG20, DDR2, SLC29A3, PTPRS, TMOD2, FLT3LG, NTRK2, DRC4, ATXN2L, CD2, IL2RG, ACAP1, GPR171, IDO1, MAD2L1, ST8SIA1, MTTP, SLAMF1, CD48, AIM2, PSG2, PLPP3, DDX31, IRAG2, PLXDC2, KMO, ANGPTL4, C17orf75, TAP1, TRAF3IP3, PNOC, CD8A, SDC1, KRT32, PCDH9, TCHH, UCN, ADAM15, EGR1, PTPRCAP, C7, NKG7, GZMA, CXCR6, EPN1, NEFM, LRCH1, PLA2G2D, GZMH, MAP4K1, ASPM, RND1, TLR8, TREML2, IL1R1, FBXW12, CCZ1B, TLR7, SFRP1, RETN, BARD1, APBA2, PLXNC1, PLEKHA1, ADAMDEC1, HPGDS, LY75, GIMAP4, GJB1, ANKRD11, ECE2, LAP3, NR5A1, CD247, RHOH, IL21R, SCRT1, MYC, NR4A1, TNIP3, PDCD1LG2, BHLHE41, CXXC4, PTPN7, SIT1, IGK, PLAAT4, NLRP2, FCMR, JUNB, KLK2, CAMTA1, DTL, GZMM, CD72, PSMB9, CEP55, HES1, FAR2, GPR18, LGALS2, TRAT1, IRF4, FKBP5, AGRP, SLC12A8, LGALSL, NR4A3, HDAC7, MXD1, CCL25, EBF2, PRKCZ, ADAM28, MXRA5, ZBTB7C, SLC19A2, MREG, IGLL5, ABCD2, SLC6A11, SLC25A31, KIF23, IL32, RRM2, ZFP36, PIM2, MYBL1, ZNF671, RAD51AP1, CCR2, PCDHGC3, CFB, LOXL2, CDC20, PRODH2, LDB3, SPAG4, IRF2BP1, GUCA1B, DLGAP5, DDX60, DIO3, PSMB10, BEGAIN, NRGN, CYP4F12, TRHDE, NFIL3, PLCG2, SEMA4D, TPSAB1, CCL18, ADM2, IFNA8, SLC9A5, GZMK, KISS1, LCK, RYR1, EDNRB, GBP1, CD27, CCL5, FNDC4, RAPGEF1, MCM5, CD38, PDK1, AKT2, TNKS2, KIF11, UGT2B17, CXCL9, KCNE5, GADD45B, CLIC3, CCNT1
